Source: Rummagene, which extracts columns of genes from supplementary tables. Genes are given as human symbols even where the study used another organism, and not in the table's order.

Genes (10): KIT, RET, KRAS, EGFR, RB1, TP53, CTNNB1, IDH2, ATM, SMAD4
Column: 11523_2025_Article_1153.nxml-Table_2-Gene

Genes (33): BRAF, PDGFRA, NTRK1, RB1, FGFR2, KRAS, GNAS, CDK4, CDK6, SMAD4, MET, KIT, EGFR, HNF1A, CCND2, ERBB2, AR, STK11, ATM, CCNE1, RET, ALK, PIK3CA, PTPN11, APC, IDH2, ARID1A, TP53, NOTCH1, BRCA2, MYC, TSC1, CTNNB1
Column: 11523_2025_1153_MOESM1_ESM.xlsx-Blad1-Gene

Genes (14): JAK2, NOTCH1, KRAS, MTOR, NPM1, NFE2L2, MYC, RET, JAK3, MPL, MLH1, NTRK1, NF1, MET
Column: 11523_2025_1153_MOESM2_ESM.pdf-0-Unnamed_0

Genes (12): RB1, RET, RHEB, PIK3CA, PDGFRA, RIT1, RHOA, PTPN11, ROS1, SMAD4, RAF1, SMO
Column: 11523_2025_1153_MOESM2_ESM.pdf-0-Unnamed_1

Paper: PMC12307451
